Gene lists read by software from the paper's tables and supplementary files (Rummagene). Names were converted to human gene symbols, whatever the organism studied; row order is not kept.

Genes (990): A2M, ABHD12, ABI3, ABR, ACE, ACP2, ACP5, ACTA2, ACTB, ACTN1, ACTR1A, ACVRL1, ADA2, ADAM12, ADAM19, ADAM8, ADAMTS12, ADAMTS14, ADAMTS2, ADAMTS4, ADAMTSL2, ADAMTSL4, ADAP2, ADCY7, ADGRA2, ADGRE2, ADORA3, AEBP1, AIF1, AKR1A1, AKR1B1, ALDH2, ALOX5, ALOX5AP, AMDHD2, ANGPTL2, ANKH, ANPEP, ANTXR1, ANXA11, ANXA5, ANXA6, AOAH, AP1B1, AP2M1, AP2S1, APBB1IP, APLNR, APLP2, APOBEC3C, APOBEC3G, APOBR, APOC1, APOC2, APOE, APOL1, ARAP1, ARHGAP1, ARHGAP18, ARHGAP22, ARHGAP25, ARHGAP30, ARHGAP31, ARHGAP4, ARHGAP45, ARHGAP9, ARHGDIB, ARL4C, ARL6IP4, ARPC1B, ARPC2, ARPC3, ARPC4, ARRB2, ARSB, ASAH1, ASPN, ATG7, ATOX1, ATP5F1E, ATP6AP1, ATP6AP2, ATP6V0B, ATP6V0D1, ATP6V1B2, ATP6V1F, AURKAIP1, AXL, B2M, BASP1, BAX, BCAT1, BCL2A1, BGN, BHLHE41, BIN2, BLOC1S1, BLVRA, BMF, BMP1, BMP2K, BMP8A, BRI3, BST2, BTK, C11orf96, C1QA, C1QB, C1QC, C1QTNF6, C1R, C1S, C1orf162, C1orf54, C2, C3, C3AR1, C5AR1, CALD1, CALHM2, CALHM6, CALM1, CALR, CAMK1, CAP1, CAPG, CAPZB, CARD16, CAVIN1, CAVIN3, CCDC3, CCDC80, CCDC88A, CCL18, CCL2, CCL3, CCL4, CCL4L2, CCL5, CCM2, CCN2, CCN4, CCR1, CCRL2, CD14, CD151, CD163, CD2, CD248, CD27, CD276, CD300A, CD300LF, CD33, CD37, CD3D, CD3E, CD4, CD40, CD48, CD52, CD53, CD63, CD68, CD72, CD74, CD81, CD84, CD86, CD93, CD99, CDH11, CEBPA, CELF2, CERCAM, CFD, CFH, CFL1, CHCHD10, CHIT1, CHPF, CHPF2, CHST11, CIB1, CIITA, CILP, CISH, CKLF, CLCN7, CLEC11A, CLEC2B, CLEC4A, CLEC5A, CLEC7A, CLIC1, CMKLR1, CMTM3, CNDP2, CNN1, CNN2, CNPY3, COL10A1, COL11A1, COL12A1, COL15A1, COL16A1, COL18A1, COL1A1, COL1A2, COL3A1, COL4A1, COL4A2, COL5A1, COL5A2, COL6A1, COL6A2, COL6A3, COL8A1, COL8A2, COLEC12, COLGALT1, COMP, COPE, COPS9, COPZ2, CORO1A, CORO1B, CORO1C, CORO7, COTL1, COX7A1, CPM, CPPED1, CPVL, CPXM1, CRISPLD2, CRTAP, CSF1R, CSF2RA, CSF3R, CSK, CST3, CTHRC1, CTNNB1, CTSA, CTSB, CTSC, CTSD, CTSH, CTSK, CTSL, CTSS, CTSZ, CXCL12, CXCL16, CXCL9, CXCR4, CYBA, CYBB, CYBC1, CYGB, CYP1B1, CYP27A1, CYRIA, CYTH4, CYTIP, DAB2, DACT1, DAPK1, DBNL, DCN, DIO2, DKK3, DNASE2, DOCK10, DOCK2, DOCK8, DOK1, DOK2, DOK3, DPEP2, DPP7, DPYD, DPYSL3, DRAM1, DRAP1, DSE, DUSP1, DYSF, ECM1, EDNRA, EFEMP1, EFEMP2, EFHD2, EHD2, EIF4A1, EIF6, EMILIN1, EMILIN2, EMP3, ENG, ENTPD1, EPB41L3, EPSTI1, EVA1B, EVI2A, EVI2B, EVL, F13A1, F2R, FABP3, FAM20A, FAM20C, FAM78A, FAM89B, FAP, FBLN1, FBLN2, FBN1, FBP1, FCER1G, FCGR1A, FCGR2A, FCGR2B, FCGR3A, FCGRT, FERMT3, FES, FGD2, FGL2, FGR, FHL3, FIBIN, FKBP10, FLI1, FLII, FLNA, FMNL1, FMNL3, FMOD, FN1, FNDC1, FOLR2, FPR1, FPR3, FSCN1, FSTL1, FTH1, FTL, FUOM, FXYD5, FYB1, GAA, GABARAP, GADD45B, GAL3ST4, GAS1, GAS6, GAS7, GASK1B, GBA1, GBP1, GBP4, GBP5, GCHFR, GGT5, GIMAP1, GIMAP4, GIMAP5, GIMAP6, GLIPR1, GLIPR2, GLIS2, GLMP, GLT8D2, GLUL, GM2A, GMFG, GMIP, GNAI2, GNB1, GNB4, GNG10, GNG11, GNG2, GNGT2, GNS, GPC6, GPNMB, GPR183, GPR34, GPR65, GPR68, GPRIN3, GPSM3, GPX4, GRB2, GREM1, GRINA, GRN, GSDME, GSTO1, GUK1, GYPC, HAMP, HAVCR2, HCFC1R1, HCK, HCLS1, HCST, HERPUD1, HES4, HEXA, HEXB, HIC1, HIF1A, HK3, HLA-A, HLA-B, HLA-C, HLA-DMA, HLA-DMB, HLA-DOA, HLA-DPA1, HLA-DPB1, HLA-DQA1, HLA-DQB1, HLA-DRA, HLA-DRB1, HLA-E, HLA-F, HLX, HM13, HMOX1, HOMER3, HOPX, HS3ST2, HSD3B7, HSPG2, HTRA1, HTRA3, HYAL2, ICAM1, ICAM2, ID3, IFFO1, IFI16, IFI27, IFI27L2, IFI30, IFI35, IFI44, IFI6, IFIT3, IFITM2, IFITM3, IFNGR2, IGFBP4, IGFBP5, IGFBP6, IGFBP7, IGFLR1, IGSF6, IKZF1, IL10RA, IL16, IL18, IL2RG, IL32, IL4I1, ILK, INHBA, INPP5D, IRF7, IRF8, ISG15, ISLR, ITGA1, ITGA11, ITGA4, ITGA5, ITGAL, ITGAM, ITGAV, ITGAX, ITGB1, ITGB2, ITGB5, ITM2B, ITPRIPL2, JAK3, JAML, JCAD, JPT1, KCNAB2, KCNMA1, KCTD12, KIAA0930, KIF26B, KLHDC8B, KLHL6, LAIR1, LAMA4, LAMB1, LAMB2, LAMP1, LAMP5, LAMTOR1, LAP3, LAPTM5, LAT2, LCP1, LCP2, LGALS1, LGALS3BP, LGALS9, LGMN, LHFPL2, LILRB2, LILRB3, LILRB4, LIMD2, LIMK1, LIMS1, LIPA, LITAF, LMCD1, LOXL1, LPL, LPXN, LRP1, LRPAP1, LRRC15, LRRC25, LRRC32, LSP1, LST1, LTB, LTBP2, LUM, LXN, LY86, LY96, LYL1, LYZ, LZTS1, M6PR, MAF, MAFB, MAGED2, MAN1A1, MAN2B1, MAP4, MAP7D1, MARCHF1, MARCHF2, MARCKS, MARCO, MARVELD1, MCOLN1, MCRIP1, MDK, MERTK, METRNL, MFAP2, MFAP5, MFGE8, MFSD1, MFSD12, MGAT1, MICAL1, MICAL2, MMP1, MMP11, MMP14, MMP19, MMP2, MMP9, MNDA, MPEG1, MPP1, MRC1, MRC2, MS4A4A, MS4A6A, MS4A7, MSC, MSN, MSR1, MT1E, MT2A, MVP, MX1, MX2, MXRA5, MXRA8, MYDGF, MYH9, MYL6, MYL9, MYLK, MYO1F, MYO1G, MYO9B, NAA38, NAGA, NAGK, NAGLU, NAPA, NBL1, NCF1, NCF2, NCF4, NCKAP1L, NCOR2, NDN, NDUFA11, NDUFA13, NDUFB2, NECAP2, NECTIN2, NEK6, NFAM1, NFKBIE, NICOL1, NID1, NID2, NINJ1, NKG7, NNMT, NPC2, NPL, NR1H3, NREP, NRP1, NRP2, NTM, NUPR1, NXN, OAS2, OAS3, OAZ1, OLFML2B, OLFML3, OLR1, OS9, OSCAR, OSM, OTOA, P2RX4, P2RY6, P3H1, P3H3, PALD1, PALLD, PARVG, PCDH12, PCDH7, PCOLCE, PDCD1LG2, PDGFRB, PDLIM2, PDLIM3, PDLIM7, PDPN, PEA15, PECAM1, PFDN5, PFN1, PGD, PHC2, PHLDB1, PI4K2A, PIK3AP1, PIK3CG, PIK3R5, PILRA, PLA2G15, PLA2G7, PLAAT4, PLAC9, PLAT, PLAU, PLAUR, PLBD2, PLCB2, PLD3, PLD4, PLEK, PLEKHM2, PLEKHO1, PLEKHO2, PLIN3, PLK3, PLOD1, PLPP4, PLTP, PLVAP, PLXDC1, PLXDC2, PLXNC1, PLXND1, PML, PMP22, PNPLA6, PODN, PODNL1, POLD4, POLR2L, POSTN, PPIB, PPM1M, PPP1CA, PPP1R14A, PPP1R18, PPT1, PRAM1, PRCP, PREX1, PRRX1, PRRX2, PRSS23, PSAP, PSMB10, PSMB3, PSMB6, PSMB8, PSMB9, PSMD2, PSME1, PSME2, PTAFR, PTMS, PTPN6, PTPN7, PTPRC, PTPRO, PXDN, PYCARD, QKI, RAB20, RAB31, RAB32, RAB34, RAB5C, RABAC1, RAC2, RAMP1, RAMP2, RAP1A, RAPGEF1, RARRES2, RASAL3, RASSF4, RCN3, RCSD1, RFTN1, RGCC, RGS1, RGS16, RGS19, RGS3, RHBDF2, RHOA, RHOC, RHOG, RIN3, RNASE1, RNASE6, RNASEK, RNASET2, RNF130, RNF166, RNF213, RNH1, RNPEPL1, RRAS, RSAD2, RUNX1, S100A11, S100A4, SAMD9L, SAMHD1, SAMSN1, SASH3, SAT1, SCIMP, SCO2, SCPEP1, SDCBP, SDF4, SDS, SDSL, SEC61A1, SELENOM, SELENON, SELENOW, SELPLG, SERF2, SERPINA1, SERPINB6, SERPINE1, SERPINF1, SERPING1, SERPINH1, SF3B5, SFRP2, SFRP4, SGK1, SH2B3, SH3BGRL, SH3BGRL3, SH3TC1, SHISA5, SIGLEC1, SIGLEC10, SIGLEC14, SIGLEC7, SIPA1, SIRPA, SLA, SLAMF7, SLAMF8, SLC11A1, SLC15A3, SLC16A3, SLC1A3, SLC29A3, SLC2A3, SLC31A2, SLC37A2, SLC38A10, SLC39A13, SLC43A2, SLC43A3, SLC49A3, SLC7A7, SLC8B1, SLCO2B1, SMAP2, SMIM3, SNX10, SNX17, SNX20, SOAT1, SORBS3, SPARC, SPARCL1, SPHK1, SPI1, SPN, SPOCK1, SPON1, SPON2, SPP1, SRGN, SRPX2, SSC5D, SSR4, ST8SIA4, STAB1, STAC3, STAT1, STAT2, STING1, STK10, STOM, STX4, SULF1, SULF2, SYK, SZRD1, TAF10, TAGAP, TAGLN, TAMALIN, TAP1, TAPBP, TAX1BP3, TBC1D10C, TBC1D2, TBC1D2B, TBXAS1, TCIRG1, TCN2, TFEC, TGFB1, TGFB1I1, TGFB3, TGFBI, TGFBR1, TGM2, THBS1, THBS2, THEMIS2, THY1, TIMM8B, TIMP1, TIMP2, TIMP3, TIPE2, TLN1, TLR2, TLR4, TLR7, TLR8, TM6SF1, TMC8, TMED9, TMEM119, TMEM140, TMEM176A, TMEM176B, TMEM204, TMEM208, TMEM273, TMEM37, TMEM86A, TMIGD3, TMSB4X, TNFAIP2, TNFAIP6, TNFRSF12A, TNFRSF14, TNFRSF1B, TNFRSF4, TNFSF12, TNFSF13, TNFSF13B, TNS1, TNS3, TOM1, TPM1, TPM2, TPM4, TPP1, TPSB2, TRAF3IP3, TREM2, TRIM22, TRPM2, TRPV2, TSC22D3, TSPAN4, TSPO, TTYH3, TUBA1A, TUBA1B, TUBB6, TWF2, TXNIP, TYMP, TYROBP, UBA7, UBB, UBE2L6, UBL5, UBTD1, UCP2, UNC5B, UNC93B1, UQCR11, VAC14, VAMP5, VAMP8, VASH1, VASP, VAT1, VAV1, VCAM1, VCAN, VEGFB, VIM, VMO1, VOPP1, VSIG4, VSIR, WARS1, WAS, WDFY4, WDR1, WDR81, WIPF1, WNT2, YIF1B, YWHAH, ZEB2, ZNF385A, ZNF469, ZYX
Column: Table1.xlsx-Table_S4-Unnamed_3

Genes (983): A1BG, A2M, ABCA1, ABHD12, ABI3, ABR, ACE, ACP2, ACP5, ACTA2, ACTB, ACTN1, ADA2, ADAM12, ADAM19, ADAM8, ADAMTS12, ADAMTS2, ADAMTS4, ADAMTS7, ADAMTSL4, ADAP2, ADCY7, ADGRA2, ADGRE2, ADGRE5, ADORA3, AEBP1, AIF1, AKR1A1, AKR1B1, ALDH2, ALOX5, ALOX5AP, ANGPTL2, ANKH, ANPEP, ANTXR1, ANXA11, ANXA5, ANXA6, AOAH, AP1B1, AP2M1, AP2S1, APBB1IP, APLNR, APLP2, APOBEC3C, APOBEC3G, APOBR, APOC1, APOC2, APOE, APOL1, APRT, AQP1, ARAP1, ARHGAP1, ARHGAP18, ARHGAP25, ARHGAP30, ARHGAP4, ARHGAP45, ARHGAP9, ARHGDIA, ARHGDIB, ARID5A, ARL4C, ARL6IP4, ARPC1B, ARPC2, ARPC3, ARPC4, ARPC5, ARRB2, ARRDC2, ARSB, ASAH1, ASPN, ATOX1, ATP5F1E, ATP5MF, ATP6AP1, ATP6AP2, ATP6V0B, ATP6V0D1, ATP6V1B2, ATP6V1F, AURKAIP1, AXL, B2M, BASP1, BATF, BAX, BCAT1, BGN, BHLHE41, BIN2, BLOC1S1, BLVRA, BMP1, BMP2K, BMP8A, BRI3, BST2, BTK, C11orf96, C1QA, C1QB, C1QC, C1QTNF6, C1R, C1S, C1orf162, C1orf54, C2, C3, C3AR1, C5AR1, C5orf46, CALD1, CALHM6, CALR, CAMK1, CAP1, CAPG, CAPNS1, CAPZB, CARD16, CAVIN1, CAVIN3, CCDC80, CCDC85B, CCDC88A, CCL18, CCL2, CCL3, CCL4, CCL4L2, CCL5, CCM2, CCN1, CCN2, CCN4, CCR1, CCRL2, CD14, CD163, CD2, CD248, CD276, CD300A, CD300LF, CD33, CD34, CD37, CD3D, CD3E, CD4, CD40, CD48, CD52, CD53, CD63, CD68, CD72, CD74, CD81, CD84, CD86, CD93, CD99, CDH11, CEBPA, CELF2, CEMIP, CERCAM, CFD, CFH, CFL1, CHCHD10, CHI3L1, CHIT1, CHPF, CHPF2, CHST11, CIB1, CIITA, CILP, CIMAP1B, CKLF, CLCN7, CLEC11A, CLEC2B, CLEC4A, CLEC5A, CLEC7A, CLIC1, CMKLR1, CMTM3, CMTM7, CNDP2, CNN1, CNN2, CNN3, CNPY3, COL10A1, COL11A1, COL12A1, COL15A1, COL16A1, COL18A1, COL1A1, COL1A2, COL3A1, COL4A1, COL4A2, COL5A1, COL5A2, COL5A3, COL6A1, COL6A2, COL6A3, COL8A1, COL8A2, COLEC12, COLGALT1, COMP, COPE, COPS9, COPZ2, CORO1A, CORO1B, CORO1C, CORO7, COTL1, COX7A1, CPM, CPVL, CPXM1, CRIP1, CRISPLD2, CRTAP, CSF1, CSF1R, CSF2RA, CSF2RB, CSF3R, CSK, CST1, CST3, CSTB, CTHRC1, CTNNB1, CTSA, CTSB, CTSC, CTSD, CTSH, CTSK, CTSL, CTSS, CTSZ, CXCL12, CXCL16, CXCL9, CXCR4, CYB5R3, CYBA, CYBB, CYBC1, CYGB, CYP1B1, CYP27A1, CYTH4, CYTIP, DAB2, DBNL, DCN, DIO2, DKK3, DNASE2, DOCK10, DOCK2, DOCK8, DOK2, DOK3, DPEP2, DPP7, DPT, DPYD, DPYSL3, DRAM1, DRAP1, DSE, DUSP1, ECM1, EDIL3, EDNRA, EFEMP1, EFEMP2, EFHD2, EGFL7, EHD2, EIF4A1, EIF4G1, EMILIN1, EMILIN2, EMP3, ENG, ENO1, ENTPD1, EPB41L3, EPSTI1, EVA1B, EVI2A, EVI2B, EVL, F13A1, F2R, FAM20A, FAM20C, FAM78A, FAM89B, FAP, FBLN1, FBLN2, FBN1, FBP1, FCER1G, FCGR1A, FCGR2A, FCGR2B, FCGR3A, FCGRT, FERMT3, FES, FGD2, FGL2, FGR, FHL3, FKBP10, FKBP15, FLII, FLNA, FMNL1, FMNL3, FMOD, FN1, FNDC1, FOLR2, FPR1, FPR3, FSCN1, FSTL1, FTH1, FTL, FUOM, FXYD5, FYB1, GAA, GABARAP, GADD45B, GAL3ST4, GAS1, GAS6, GAS7, GASK1B, GBA1, GBP1, GBP4, GBP5, GCHFR, GGT5, GIMAP4, GIMAP5, GIMAP6, GJA1, GJB2, GLIPR1, GLIPR2, GLIS2, GLMP, GLT8D2, GLUL, GM2A, GMFG, GNA15, GNAI2, GNB4, GNG11, GNS, GPNMB, GPR183, GPR34, GPR65, GPR68, GPRIN3, GPSM3, GPX3, GPX4, GRB2, GREM1, GRINA, GRN, GSDMD, GSDME, GSN, GSTO1, GSTP1, GUK1, GYPC, HAMP, HAVCR2, HCFC1R1, HCK, HCLS1, HCST, HEG1, HERPUD1, HES4, HEXA, HEXB, HIC1, HIF1A, HK3, HLA-A, HLA-B, HLA-C, HLA-DMA, HLA-DMB, HLA-DOA, HLA-DPA1, HLA-DPB1, HLA-DQA1, HLA-DQB1, HLA-DRA, HLA-DRB1, HLA-DRB5, HLA-E, HLA-F, HM13, HMOX1, HNMT, HOMER3, HOPX, HS3ST2, HSPG2, HTRA1, HTRA3, HTRA4, HYAL2, ICAM1, ICAM2, ID3, IFFO1, IFI16, IFI27, IFI27L2, IFI30, IFI35, IFI6, IFIT3, IFITM2, IFITM3, IFNGR2, IGFBP3, IGFBP4, IGFBP5, IGFBP6, IGFBP7, IGFLR1, IGSF6, IKZF1, IL10RA, IL12RB1, IL16, IL2RG, IL32, IL4I1, IL7R, ILK, INHBA, INPP5D, IRF5, IRF7, IRF8, ISG15, ISLR, ITGA11, ITGA4, ITGA5, ITGAL, ITGAM, ITGAV, ITGAX, ITGB1, ITGB2, ITGB5, ITGBL1, ITM2B, ITPK1, ITPRIPL2, JAK3, JAML, JCAD, JCHAIN, KCNAB2, KCNMA1, KCTD12, KIAA0930, KIF26B, KLHDC8B, KLHL6, KRT7, LAIR1, LAMA4, LAMB1, LAMB2, LAMP1, LAMTOR1, LAMTOR4, LAP3, LAPTM5, LAT2, LBH, LCP1, LCP2, LGALS1, LGALS3BP, LGALS9, LGMN, LHFPL2, LILRB2, LILRB3, LILRB4, LIMD2, LIMS1, LIPA, LITAF, LMCD1, LOX, LOXL1, LPL, LPXN, LRP1, LRPAP1, LRRC15, LRRC25, LRRC32, LSP1, LST1, LTB, LTBP2, LUM, LXN, LY6E, LY86, LY96, LYL1, LYZ, M6PR, MAF, MAFB, MAN1A1, MAN2B1, MAP7D1, MARCHF1, MARCHF2, MARCKS, MARCO, MARVELD1, MCOLN1, MCRIP1, MDK, MERTK, METRNL, MFAP2, MFAP5, MFGE8, MFSD1, MFSD12, MGAT1, MICAL1, MICAL2, MILR1, MMP1, MMP11, MMP14, MMP2, MMP7, MMP9, MNDA, MPEG1, MPP1, MRC1, MRC2, MS4A4A, MS4A6A, MS4A7, MSN, MSR1, MT1E, MT2A, MVP, MX1, MX2, MXRA5, MXRA8, MYDGF, MYH9, MYL6, MYL9, MYLK, MYO1F, MYO1G, MYO9B, NAA38, NAGA, NAGK, NAGLU, NAIP, NBL1, NCF1, NCF2, NCF4, NCKAP1L, NDUFA13, NECAP2, NEK6, NFAM1, NFKBIE, NICOL1, NID2, NINJ1, NKG7, NNMT, NPC2, NPL, NR1H3, NREP, NRP1, NRP2, NUCB1, NUPR1, OAS1, OAS2, OAZ1, OLFML2B, OLFML3, OLR1, OS9, OSCAR, OSM, OST4, OTOA, P2RX4, P3H1, P3H3, PALLD, PARVG, PCOLCE, PDGFRB, PDLIM2, PDLIM3, PDLIM4, PDLIM7, PDPN, PEA15, PECAM1, PFDN5, PFN1, PGD, PHC2, PHLDB1, PI4K2A, PIK3AP1, PIK3IP1, PIK3R5, PILRA, PLA2G15, PLA2G7, PLAAT4, PLAC9, PLAT, PLAU, PLAUR, PLBD2, PLCB2, PLD3, PLD4, PLEC, PLEK, PLEKHM2, PLEKHO1, PLEKHO2, PLK3, PLOD1, PLPP4, PLTP, PLVAP, PLXDC1, PLXDC2, PLXNC1, PLXND1, PMP22, PNPLA6, PODN, PODNL1, POLD4, POLR2L, POSTN, PPIB, PPM1M, PPP1CA, PPP1R14A, PPP1R18, PPT1, PRAM1, PREX1, PRRX1, PRSS23, PSAP, PSMB1, PSMB10, PSMB3, PSMB6, PSMB8, PSMB9, PSMD2, PSME1, PSME2, PTAFR, PTK7, PTMS, PTPN6, PTPN7, PTPRC, PXDN, PYCARD, QKI, RAB20, RAB31, RAB32, RAB34, RAB5C, RABAC1, RAC2, RAMP1, RAMP2, RAPGEF1, RARRES2, RASAL3, RASSF4, RCC2, RCN3, RCSD1, RFTN1, RGCC, RGS1, RGS16, RGS19, RGS2, RHBDF2, RHOA, RHOC, RHOG, RIN3, RNASE1, RNASE6, RNASEK, RNASET2, RNF130, RNF166, RNF213, RNH1, RNPEPL1, RSAD2, RUNX1, RUNX2, S100A11, S100A4, S100A6, S100A8, S100A9, SAMD9L, SAMHD1, SAMSN1, SASH3, SAT1, SCIMP, SCO2, SCPEP1, SDCBP, SDF2L1, SDF4, SDS, SDSL, SEC24D, SEC61A1, SELENOM, SELENON, SELPLG, SEPTIN6, SERF2, SERPINA1, SERPINB6, SERPINE1, SERPINF1, SERPING1, SERPINH1, SFRP2, SFRP4, SGK1, SH2B3, SH3BGRL, SH3BGRL3, SH3TC1, SHISA5, SIGLEC1, SIGLEC10, SIGLEC7, SIPA1, SIRPA, SLA, SLAMF7, SLAMF8, SLC11A1, SLC15A3, SLC16A3, SLC1A3, SLC25A19, SLC29A3, SLC2A3, SLC31A2, SLC37A2, SLC38A10, SLC39A13, SLC3A2, SLC43A2, SLC43A3, SLC47A1, SLC7A7, SLC8A1, SLCO2B1, SLFN11, SMAP2, SMIM3, SNX10, SNX20, SOAT1, SORBS3, SPARC, SPARCL1, SPHK1, SPI1, SPN, SPON1, SPON2, SPP1, SQSTM1, SRGN, SRPX2, SSR4, ST8SIA4, STAB1, STAT1, STAT2, STAT5A, STING1, STK10, STOM, STX4, SULF1, SULF2, SYK, SYNGR2, TAGAP, TAGLN, TAGLN2, TAMALIN, TAP1, TAPBP, TAX1BP3, TBC1D2, TBXAS1, TCIRG1, TCN2, TFEC, TGFB1, TGFB1I1, TGFB3, TGFBI, TGFBR1, TGM2, THBS1, THBS2, THEMIS2, THY1, TIMP1, TIMP2, TIMP3, TIPE2, TLN1, TLR2, TLR4, TLR7, TLR8, TM6SF1, TMEM119, TMEM140, TMEM176A, TMEM176B, TMEM204, TMEM273, TMEM86A, TMIGD3, TMSB10, TMSB4X, TNFAIP2, TNFRSF12A, TNFRSF14, TNFRSF1B, TNFRSF4, TNFSF12, TNFSF13, TNFSF13B, TNIP1, TNS1, TNS3, TPM1, TPM2, TPM4, TPP1, TPSB2, TRAPPC5, TREM2, TRIM22, TRPM2, TRPV2, TSC22D3, TSPAN4, TSPO, TTYH3, TUBA1A, TUBA1B, TUBB6, TWF2, TXNIP, TYMP, TYROBP, UBB, UBC, UBE2L6, UCP2, UNC5B, UNC93B1, UQCR11, USF2, VAMP5, VAMP8, VASH1, VASP, VAT1, VAV1, VCAN, VEGFB, VIM, VMO1, VOPP1, VSIG4, VSIR, WARS1, WAS, WDFY4, WDR1, WDR81, WIPF1, YWHAH, ZEB2, ZNF385A, ZYX
Column: Table1.xlsx-Table_S4-Unnamed_6

Paper: PMC13562289 (part 2 of 2)
